Paper: PMC10940668 (part 1 of 2)
Source: Rummagene, which extracts columns of genes from supplementary tables. Genes are given as human symbols even where the study used another organism, and not in the table's order.

Column: 41598_2024_56391_MOESM2_ESM.xlsx-Table_S1-Table_S1_Reactome_human_metabolic_pathway_gene_list
Genes (48): CALM1, IMPA1, IMPA2, INPP1, INPP4A, INPP4B, INPP5A, INPP5B, INPP5D, INPP5J, INPPL1, IP6K1, IP6K2, IP6K3, IPMK, IPPK, ISYNA1, ITPK1, ITPKA, ITPKB, ITPKC, MINPP1, MIOX, MTMR7, MTMR9, NUDT10, NUDT11, NUDT3, NUDT4, OCRL, PLCB1, PLCB2, PLCB3, PLCB4, PLCD1, PLCD3, PLCD4, PLCE1, PLCG1, PLCG2, PLCH1, PLCH2, PLCZ1, PLD4, PPIP5K1, PPIP5K2, PTEN, SYNJ1

Column: 41598_2024_56391_MOESM2_ESM.xlsx-Table_S1-Unnamed_1
Genes (84): ARF1, ARF3, BMX, ENPP6, FIG4, GDE1, GDPD1, GDPD3, GDPD5, INPP4A, INPP4B, INPP5D, INPP5E, INPP5F, INPP5J, INPP5K, INPPL1, MTM1, MTMR1, MTMR10, MTMR12, MTMR14, MTMR2, MTMR3, MTMR4, MTMR6, MTMR7, MTMR8, MTMR9, OCRL, PI4K2A, PI4K2B, PI4KA, PI4KB, PIK3C2A, PIK3C2B, PIK3C2G, PIK3C3, PIK3CA, PIK3CB, PIK3CD, PIK3CG, PIK3R1, PIK3R2, PIK3R3, PIK3R4, PIK3R5, PIK3R6, PIKFYVE, PIP4K2A, PIP4K2B, PIP4K2C, PIP4P1, PIP5K1A, PIP5K1B, PIP5K1C, PITPNB, PLEKHA1, PLEKHA2, PLEKHA3, PLEKHA4, PLEKHA5, PLEKHA6, PLEKHA8, PNPLA6, PNPLA7, PTEN, PTPN13, RAB14, RAB4A, RAB5A, RUFY1, SACM1L, SBF1, SBF2, SYNJ1, SYNJ2, TIPE1, TIPE2, TIPE3, TNFAIP8, TPTE, TPTE2, VAC14

Column: 41598_2024_56391_MOESM2_ESM.xlsx-Table_S1-Unnamed_2
Genes (210): ABHD3, ABHD4, ACHE, ACP6, AGK, AGPAT1, AGPAT2, AGPAT3, AGPAT4, AGPAT5, ALPI, ARF1, ARF3, AWAT2, BCHE, BMX, CDIPT, CDS1, CDS2, CEPT1, CHAT, CHKA, CHKB, CHPT1, CPNE1, CPNE3, CPNE6, CPNE7, CRLS1, CSNK2A1, CSNK2A2, CSNK2B, DDHD1, DDHD2, DGAT1, DGAT2, DGAT2L6, ENPP6, ETNK1, ETNK2, ETNPPL, FIG4, GDE1, GDPD1, GDPD3, GDPD5, GNPAT, GPAM, GPAT2, GPAT3, GPAT4, GPCPD1, GPD1, GPD1L, GPD2, HADHA, HADHB, INPP4A, INPP4B, INPP5D, INPP5E, INPP5F, INPP5J, INPP5K, INPPL1, LCLAT1, LIPH, LIPI, LPCAT1, LPCAT2, LPCAT3, LPCAT4, LPGAT1, LPIN1, LPIN2, LPIN3, MBOAT1, MBOAT2, MBOAT7, MFSD2A, MGLL, MIGA1, MIGA2, MTM1, MTMR1, MTMR10, MTMR12, MTMR14, MTMR2, MTMR3, MTMR4, MTMR6, MTMR7, MTMR8, MTMR9, OCRL, OSBPL10, OSBPL5, OSBPL8, PCTP, PCYT1A, PCYT1B, PCYT2, PEMT, PGS1, PHOSPHO1, PI4K2A, PI4K2B, PI4KA, PI4KB, PIK3C2A, PIK3C2B, PIK3C2G, PIK3C3, PIK3CA, PIK3CB, PIK3CD, PIK3CG, PIK3R1, PIK3R2, PIK3R3, PIK3R4, PIK3R5, PIK3R6, PIKFYVE, PIP4K2A, PIP4K2B, PIP4K2C, PIP4P1, PIP5K1A, PIP5K1B, PIP5K1C, PISD, PITPNB, PITPNM1, PITPNM2, PITPNM3, PLA1A, PLA2G10, PLA2G12A, PLA2G15, PLA2G1B, PLA2G2A, PLA2G2D, PLA2G2E, PLA2G2F, PLA2G3, PLA2G4A, PLA2G4B, PLA2G4C, PLA2G4D, PLA2G4E, PLA2G4F, PLA2G5, PLA2G6, PLA2R1, PLAAT1, PLAAT2, PLAAT3, PLAAT4, PLAAT5, PLB1, PLBD1, PLD1, PLD2, PLD3, PLD4, PLD6, PLEKHA1, PLEKHA2, PLEKHA3, PLEKHA4, PLEKHA5, PLEKHA6, PLEKHA8, PNPLA2, PNPLA3, PNPLA6, PNPLA7, PNPLA8, PTDSS1, PTDSS2, PTEN, PTPMT1, PTPN13, RAB14, RAB4A, RAB5A, RUFY1, SACM1L, SBF1, SBF2, SELENOI, SLC44A1, SLC44A2, SLC44A3, SLC44A4, SLC44A5, STARD10, STARD7, SYNJ1, SYNJ2, TIPE1, TIPE2, TIPE3, TMEM86B, TNFAIP8, TPTE, TPTE2, VAC14

Column: 41598_2024_56391_MOESM2_ESM.xlsx-Table_S1-Unnamed_3
Genes (99): ADA, ADK, ADPRM, ADSL, ADSS1, ADSS2, AGXT2, AK1, AK2, AK4, AK5, AK6, AK7, AK8, AK9, AMPD1, AMPD2, AMPD3, APRT, ATIC, CAD, CDA, CMPK1, CTPS1, CTPS2, DCK, DCTD, DCTPP1, DGUOK, DHODH, DNPH1, DPYD, DPYS, DTYMK, DUT, ENTPD1, ENTPD2, ENTPD3, ENTPD4, ENTPD5, ENTPD6, ENTPD7, ENTPD8, GART, GDA, GLRX, GMPR, GMPR2, GMPS, GPX1, GSR, GUK1, HPRT1, IMPDH1, IMPDH2, ITPA, LHPP, MAPDA, NME1, NME2, NME3, NME4, NT5C, NT5C1A, NT5C1B, NT5C2, NT5C3A, NT5E, NT5M, NUDT1, NUDT13, NUDT15, NUDT16, NUDT18, NUDT5, NUDT9, PAICS, PFAS, PNP, PPAT, PUDP, RRM1, RRM2, RRM2B, SAMHD1, TK1, TK2, TXN, TXNRD1, TYMP, TYMS, UCK1, UCK2, UCKL1, UMPS, UPB1, UPP1, UPP2, XDH

Column: 41598_2024_56391_MOESM2_ESM.xlsx-Table_S1-Unnamed_4
Genes (27): ADI1, ADO, AHCY, APIP, BHMT, BHMT2, CBS, CDO1, CSAD, CTH, ENOPH1, ETHE1, GADL1, GOT1, GOT2, MAT1A, MPST, MRI1, MTAP, MTR, MTRR, SLC25A10, SQOR, SUOX, TST, TSTD1, TXN2

Column: 41598_2024_56391_MOESM2_ESM.xlsx-Table_S1-Unnamed_5
Genes (124): ABCC5, ACAN, AGRN, ARSB, B3GALT6, B3GAT1, B3GAT2, B3GAT3, B3GNT2, B3GNT3, B3GNT4, B3GNT7, B4GALT1, B4GALT2, B4GALT3, B4GALT4, B4GALT5, B4GALT6, B4GALT7, B4GAT1, BCAN, BGN, CD44, CEMIP, CHP1, CHPF, CHPF2, CHST1, CHST11, CHST12, CHST13, CHST14, CHST15, CHST2, CHST3, CHST5, CHST6, CHST7, CHST9, CHSY1, CHSY3, CSGALNACT1, CSGALNACT2, CSPG4, CSPG5, DCN, DSE, DSEL, EXT1, EXT2, FMOD, GALNS, GLB1, GLB1L, GLCE, GNS, GPC1, GPC2, GPC3, GPC4, GPC5, GPC6, GUSB, HAS1, HAS2, HAS3, HEXA, HEXB, HGSNAT, HMMR, HPSE, HPSE2, HS2ST1, HS3ST1, HS3ST2, HS3ST3A1, HS3ST3B1, HS3ST4, HS3ST5, HS3ST6, HS6ST1, HS6ST2, HS6ST3, HSPG2, HYAL1, HYAL2, HYAL3, IDS, IDUA, KERA, LUM, LYVE1, NAGLU, NCAN, NDST1, NDST2, NDST3, NDST4, OGN, OMD, PAPSS1, PAPSS2, PRELP, SDC1, SDC2, SDC3, SDC4, SGSH, SLC26A1, SLC26A2, SLC35B2, SLC35B3, SLC35D2, SLC9A1, ST3GAL1, ST3GAL2, ST3GAL3, ST3GAL4, ST3GAL6, STAB2, UST, VCAN, XYLT1, XYLT2

Column: 41598_2024_56391_MOESM2_ESM.xlsx-Table_S1-Unnamed_6
Genes (5): MLXIPL, PFKFB1, PRKACA, PRKACB, PRKACG

Column: 41598_2024_56391_MOESM2_ESM.xlsx-Table_S1-Unnamed_7
Genes (33): ADCY1, ADCY2, ADCY3, ADCY4, ADCY5, ADCY6, ADCY7, ADCY8, ADCY9, CYSLTR2, GCG, GNAS, GNB1, GNB2, GNB3, GNB4, GNG10, GNG11, GNG12, GNG13, GNG2, GNG3, GNG4, GNG5, GNG7, GNG8, PRKACA, PRKACB, PRKACG, PRKAR1A, PRKAR1B, PRKAR2A, PRKAR2B

Column: 41598_2024_56391_MOESM2_ESM.xlsx-Table_S1-Unnamed_8
Genes (108): ABCC8, ACACA, ACACB, ACLY, ACSL3, ACSL4, ADCY1, ADCY2, ADCY3, ADCY4, ADCY5, ADCY6, ADCY7, ADCY8, ADCY9, ADIPOQ, ADIPOR1, ADIPOR2, ADRA2A, ADRA2C, AGPAT1, AHCYL1, AKAP5, CACNA1A, CACNA1C, CACNA1D, CACNA1E, CACNA2D2, CACNB2, CACNB3, CD36, CHRM3, CYSLTR2, FASN, FFAR1, GCG, GLP1R, GNA11, GNA14, GNA15, GNAI1, GNAI2, GNAQ, GNAS, GNB1, GNB2, GNB3, GNB4, GNB5, GNG10, GNG11, GNG12, GNG13, GNG2, GNG3, GNG4, GNG5, GNG7, GNG8, GNGT1, GNGT2, INS, IQGAP1, ITPR1, ITPR2, ITPR3, KCNB1, KCNC2, KCNG2, KCNJ11, KCNS3, MARCKS, MLX, MLXIPL, PFKFB1, PKLR, PLCB1, PLCB2, PLCB3, PPP2CA, PPP2CB, PPP2R1A, PPP2R1B, PPP2R5D, PRKAA2, PRKAB2, PRKACA, PRKACB, PRKACG, PRKAG2, PRKAR1A, PRKAR1B, PRKAR2A, PRKAR2B, PRKCA, RAP1A, RAPGEF3, RAPGEF4, SLC2A1, SLC2A2, SNAP25, STK11, STX1A, STXBP1, SYT5, TALDO1, TKT, VAMP2

Column: 41598_2024_56391_MOESM2_ESM.xlsx-Table_S1-Unnamed_9
Genes (8): ACACA, ACACB, ACLY, AGPAT1, FASN, MLX, MLXIPL, PKLR

Column: 41598_2024_56391_MOESM2_ESM.xlsx-Table_S1-Unnamed_10
Genes (7): MLXIPL, PFKFB1, PPP2CA, PPP2CB, PPP2R1A, PPP2R1B, PPP2R5D

Column: 41598_2024_56391_MOESM2_ESM.xlsx-Table_S1-Unnamed_11
Genes (34): ACAN, B3GNT2, B3GNT3, B3GNT4, B3GNT7, B4GALT1, B4GALT2, B4GALT3, B4GALT4, B4GALT5, B4GALT6, B4GAT1, CHST1, CHST2, CHST5, CHST6, FMOD, GALNS, GLB1, GLB1L, GNS, HEXA, HEXB, KERA, LUM, OGN, OMD, PRELP, SLC35D2, ST3GAL1, ST3GAL2, ST3GAL3, ST3GAL4, ST3GAL6

Column: 41598_2024_56391_MOESM2_ESM.xlsx-Table_S1-Unnamed_12
Genes (55): AGRN, B3GALT6, B3GAT1, B3GAT2, B3GAT3, B4GALT7, BCAN, BGN, CSPG4, CSPG5, DCN, EXT1, EXT2, GLB1, GLB1L, GLCE, GPC1, GPC2, GPC3, GPC4, GPC5, GPC6, GUSB, HGSNAT, HPSE, HPSE2, HS2ST1, HS3ST1, HS3ST2, HS3ST3A1, HS3ST3B1, HS3ST4, HS3ST5, HS3ST6, HS6ST1, HS6ST2, HS6ST3, HSPG2, IDS, IDUA, NAGLU, NCAN, NDST1, NDST2, NDST3, NDST4, SDC1, SDC2, SDC3, SDC4, SGSH, SLC35D2, VCAN, XYLT1, XYLT2

Column: 41598_2024_56391_MOESM2_ESM.xlsx-Table_S1-Unnamed_13
Genes (45): ARSA, ARSB, ARSD, ARSF, ARSG, ARSH, ARSI, ARSJ, ARSK, ARSL, ASAH1, ASAH2, B3GALNT1, B4GALNT1, CERK, CPTP, CTSA, ENPP7, ESYT1, ESYT2, ESYT3, GALC, GBA1, GBA2, GLA, GLB1, GLB1L, GLTP, GM2A, HEXA, HEXB, NEU1, NEU2, NEU3, NEU4, PSAP, SMPD1, SMPD2, SMPD3, SMPD4, STS, SUMF1, SUMF2, UGCG, UGT8

Column: 41598_2024_56391_MOESM2_ESM.xlsx-Table_S1-Unnamed_14
Genes (50): AGRN, ARSB, B3GALT6, B3GAT1, B3GAT2, B3GAT3, B4GALT7, BCAN, BGN, CHPF, CHPF2, CHST11, CHST12, CHST13, CHST14, CHST15, CHST3, CHST7, CHST9, CHSY1, CHSY3, CSGALNACT1, CSGALNACT2, CSPG4, CSPG5, DCN, DSE, DSEL, GPC1, GPC2, GPC3, GPC4, GPC5, GPC6, HEXA, HEXB, HSPG2, HYAL1, HYAL3, IDS, IDUA, NCAN, SDC1, SDC2, SDC3, SDC4, UST, VCAN, XYLT1, XYLT2

Column: 41598_2024_56391_MOESM2_ESM.xlsx-Table_S1-Unnamed_15
Genes (26): ABCC1, ABCC2, ABCG2, ALAD, ALAS1, ALAS2, ALB, BLVRA, BLVRB, COX10, COX15, CPOX, FABP1, FECH, FLVCR1, GSTA1, HMBS, HMOX1, HMOX2, PPOX, SLCO1B1, SLCO1B3, SLCO2B1, UGT1A4, UROD, UROS

Column: 41598_2024_56391_MOESM2_ESM.xlsx-Table_S1-Unnamed_16
Genes (43): ABCB11, ABCC3, ACOT8, ACOX2, AKR1C1, AKR1C2, AKR1C3, AKR1C4, AKR1D1, ALB, AMACR, BAAT, CH25H, CYP27A1, CYP39A1, CYP46A1, CYP7A1, CYP7B1, CYP8B1, FABP6, HSD17B4, HSD3B7, NCOA1, NCOA2, NR1H4, OSBP, OSBPL1A, OSBPL2, OSBPL3, OSBPL6, OSBPL7, OSBPL9, PTGIS, RXRA, SCP2, SLC10A1, SLC10A2, SLC27A2, SLC27A5, SLCO1A2, SLCO1B1, SLCO1B3, STARD5

Column: 41598_2024_56391_MOESM2_ESM.xlsx-Table_S1-Unnamed_17
Genes (35): AKR1B1, AKR1B15, CGA, CYP11A1, CYP11B1, CYP11B2, CYP17A1, CYP19A1, CYP21A2, FDX1, FDX2, FDXR, HSD11B1, HSD11B2, HSD17B1, HSD17B11, HSD17B12, HSD17B14, HSD17B2, HSD17B3, HSD3B1, HSD3B2, LHB, POMC, SERPINA6, SRD5A1, SRD5A2, SRD5A3, STAR, STARD3, STARD3NL, STARD4, STARD6, TSPO, TSPOAP1

Column: 41598_2024_56391_MOESM2_ESM.xlsx-Table_S1-Unnamed_18
Genes (21): ABCC1, ABCD4, AMN, CBLIF, CD320, CTRB1, CTRB2, CTRC, CUBN, LMBRD1, MMAA, MMAB, MMACHC, MMADHC, MMUT, MTR, MTRR, PRSS1, PRSS3, TCN1, TCN2

Column: 41598_2024_56391_MOESM2_ESM.xlsx-Table_S1-Unnamed_19
Genes (17): ALDH1L1, ALDH1L2, DHFR, DHFR2, FOLR2, FPGS, MTHFD1, MTHFD1L, MTHFD2, MTHFD2L, MTHFR, MTHFS, SHMT1, SHMT2, SLC19A1, SLC25A32, SLC46A1

Column: 41598_2024_56391_MOESM2_ESM.xlsx-Table_S1-Unnamed_20
Genes (11): ACACA, ACACB, BTD, HLCS, MCCC1, MCCC2, PC, PCCA, PCCB, PDZD11, SLC5A6

Column: 41598_2024_56391_MOESM2_ESM.xlsx-Table_S1-Unnamed_21
Genes (11): CUBN, CYP24A1, CYP27B1, CYP2R1, GC, LGMN, LRP2, PIAS4, SUMO2, UBE2I, VDR

Column: 41598_2024_56391_MOESM2_ESM.xlsx-Table_S1-Unnamed_22
Genes (31): BST1, CD38, CYP8B1, NADK, NADK2, NADSYN1, NAMPT, NAPRT, NAXD, NAXE, NMNAT1, NMNAT2, NMNAT3, NMRK1, NMRK2, NNMT, NT5E, NUDT12, PARP10, PARP14, PARP16, PARP4, PARP6, PARP8, PARP9, PTGIS, PTGS2, QPRT, RNLS, SLC22A13, SLC5A8

Column: 41598_2024_56391_MOESM2_ESM.xlsx-Table_S1-Unnamed_23
Genes (5): SLC19A2, SLC19A3, SLC25A19, THTPA, TPK1

Column: 41598_2024_56391_MOESM2_ESM.xlsx-Table_S1-Unnamed_24
Genes (8): CYB5A, CYB5R3, GSTO1, GSTO2, SLC23A1, SLC23A2, SLC2A1, SLC2A3

Column: 41598_2024_56391_MOESM2_ESM.xlsx-Table_S1-Unnamed_25
Genes (7): ACP5, ENPP1, FLAD1, RFK, SLC52A1, SLC52A2, SLC52A3

Column: 41598_2024_56391_MOESM2_ESM.xlsx-Table_S1-Unnamed_26
Genes (123): AASDHPPT, ABCC1, ABCD4, ACACA, ACACB, ACP5, ALDH1L1, ALDH1L2, AMN, AOX1, BST1, BTD, CBLIF, CD320, CD38, COASY, CTRB1, CTRB2, CTRC, CUBN, CYB5A, CYB5R3, CYP8B1, DHFR, DHFR2, ENPP1, ENPP2, ENPP3, FASN, FLAD1, FOLR2, FPGS, GPHN, GSTO1, GSTO2, HLCS, LMBRD1, MCCC1, MCCC2, MMAA, MMAB, MMACHC, MMADHC, MMUT, MOCOS, MOCS1, MOCS2, MOCS3, MTHFD1, MTHFD1L, MTHFD2, MTHFD2L, MTHFR, MTHFS, MTR, MTRR, NADK, NADK2, NADSYN1, NAMPT, NAPRT, NAXD, NAXE, NFS1, NMNAT1, NMNAT2, NMNAT3, NMRK1, NMRK2, NNMT, NT5E, NUDT12, PANK1, PANK2, PANK3, PANK4, PARP10, PARP14, PARP16, PARP4, PARP6, PARP8, PARP9, PC, PCCA, PCCB, PDXK, PDZD11, PNPO, PPCDC, PPCS, PRSS1, PRSS3, PTGIS, PTGS2, QPRT, RFK, RNLS, SHMT1, SHMT2, SLC19A1, SLC19A2, SLC19A3, SLC22A13, SLC23A1, SLC23A2, SLC25A16, SLC25A19, SLC25A32, SLC2A1, SLC2A3, SLC46A1, SLC52A1, SLC52A2, SLC52A3, SLC5A6, SLC5A8, TCN1, TCN2, THTPA, TPK1, VNN1, VNN2

Column: 41598_2024_56391_MOESM2_ESM.xlsx-Table_S1-Unnamed_27
Genes (189): AASDHPPT, ABCC1, ABCD4, ACACA, ACACB, ACP5, AGRN, AKR1B10, AKR1C1, AKR1C3, AKR1C4, AKT1, ALDH1L1, ALDH1L2, AMN, AOX1, APOA1, APOA2, APOA4, APOB, APOC2, APOC3, APOE, APOM, BCO1, BCO2, BST1, BTD, CALM1, CBLIF, CD320, CD38, CLPS, COASY, COQ2, COQ3, COQ5, COQ6, COQ7, COQ9, CTRB1, CTRB2, CTRC, CUBN, CYB5A, CYB5R3, CYP8B1, DHFR, DHFR2, ENPP1, ENPP2, ENPP3, FASN, FLAD1, FOLR2, FPGS, GCH1, GCHFR, GPC1, GPC2, GPC3, GPC4, GPC5, GPC6, GPHN, GPIHBP1, GSTO1, GSTO2, HLCS, HSP90AA1, HSPG2, IDH1, LDLR, LMBRD1, LPL, LRAT, LRP1, LRP10, LRP12, LRP2, LRP8, MCCC1, MCCC2, MMAA, MMAB, MMACHC, MMADHC, MMUT, MOCOS, MOCS1, MOCS2, MOCS3, MTHFD1, MTHFD1L, MTHFD2, MTHFD2L, MTHFR, MTHFS, MTR, MTRR, NADK, NADK2, NADSYN1, NAMPT, NAPRT, NAXD, NAXE, NFS1, NMNAT1, NMNAT2, NMNAT3, NMRK1, NMRK2, NNMT, NOS3, NT5E, NUDT12, PANK1, PANK2, PANK3, PANK4, PARP10, PARP14, PARP16, PARP4, PARP6, PARP8, PARP9, PC, PCCA, PCCB, PDSS1, PDSS2, PDXK, PDZD11, PLB1, PNLIP, PNPO, PPCDC, PPCS, PRKG2, PRSS1, PRSS3, PTGIS, PTGS2, PTS, QPRT, RBP1, RBP2, RBP4, RDH11, RETSAT, RFK, RNLS, SDC1, SDC2, SDC3, SDC4, SHMT1, SHMT2, SLC19A1, SLC19A2, SLC19A3, SLC22A13, SLC23A1, SLC23A2, SLC25A16, SLC25A19, SLC25A32, SLC2A1, SLC2A3, SLC46A1, SLC52A1, SLC52A2, SLC52A3, SLC5A6, SLC5A8, SPR, TCN1, TCN2, THTPA, TPK1, TTPA, TTR, UBIAD1, VKORC1, VKORC1L1, VNN1, VNN2

Column: 41598_2024_56391_MOESM2_ESM.xlsx-Table_S1-Unnamed_28
Genes (17): AASDHPPT, COASY, ENPP1, ENPP2, ENPP3, FASN, PANK1, PANK2, PANK3, PANK4, PDZD11, PPCDC, PPCS, SLC25A16, SLC5A6, VNN1, VNN2

Column: 41598_2024_56391_MOESM2_ESM.xlsx-Table_S1-Unnamed_29
Genes (14): ACACA, ACACB, CPT1A, CPT1B, CPT2, MID1IP1, PPARD, PRKAA2, PRKAB2, PRKAG2, RXRA, SLC22A5, SLC25A20, THRSP

Column: 41598_2024_56391_MOESM2_ESM.xlsx-Table_S1-Unnamed_30
Genes (15): AKT1, CALM1, CAV1, CYGB, DDAH1, DDAH2, DNM2, HSP90AA1, LYPLA1, NOS3, NOSIP, NOSTRIN, SPR, WASL, ZDHHC21

Column: 41598_2024_56391_MOESM2_ESM.xlsx-Table_S1-Unnamed_31
Genes (18): ACE, ACE2, AGT, ANPEP, AOPEP, ATP6AP2, CES1, CMA1, CPA3, CPB1, CPB2, CTSD, CTSG, CTSZ, ENPEP, GZMH, MME, REN

Column: 41598_2024_56391_MOESM2_ESM.xlsx-Table_S1-Unnamed_32
Genes (13): ABCD1, ACAA1, ACOT8, ACOX1, ACSL1, ELOVL1, ELOVL2, ELOVL3, ELOVL5, FADS1, FADS2, HSD17B4, SCP2

Column: 41598_2024_56391_MOESM2_ESM.xlsx-Table_S1-Unnamed_33
Genes (8): ABCD1, ACSL1, ELOVL1, ELOVL2, ELOVL3, ELOVL5, FADS1, FADS2

Column: 41598_2024_56391_MOESM2_ESM.xlsx-Table_S1-Unnamed_34
Genes (18): AANAT, ASMT, CGA, DBH, DDC, DIO1, DIO2, DIO3, DUOX1, DUOX2, IYD, PNMT, SLC5A5, TH, TPH1, TPH2, TPO, TSHB

Column: 41598_2024_56391_MOESM2_ESM.xlsx-Table_S1-Unnamed_35
Genes (59): ABCC1, AKR1C3, ALOX12, ALOX12B, ALOX15, ALOX15B, ALOX5, ALOX5AP, ALOXE3, AWAT1, CBR1, CYP1A1, CYP1A2, CYP1B1, CYP2C19, CYP2C8, CYP2C9, CYP2J2, CYP2U1, CYP4A11, CYP4A22, CYP4B1, CYP4F11, CYP4F2, CYP4F22, CYP4F3, CYP4F8, CYP8B1, DPEP1, DPEP2, DPEP3, EPHX2, FAAH, FAAH2, GGT1, GGT5, GPX1, GPX2, GPX4, HPGD, HPGDS, LTA4H, LTC4S, MAPKAPK2, PLA2G4A, PON1, PON2, PON3, PRXL2B, PTGDS, PTGES, PTGES2, PTGES3, PTGIS, PTGR1, PTGR2, PTGS1, PTGS2, TBXAS1

Column: 41598_2024_56391_MOESM2_ESM.xlsx-Table_S1-Unnamed_36
Genes (17): ABCC5, CD44, CEMIP, CHP1, GUSB, HAS1, HAS2, HAS3, HEXA, HEXB, HMMR, HYAL1, HYAL2, HYAL3, LYVE1, SLC9A1, STAB2

Column: 41598_2024_56391_MOESM2_ESM.xlsx-Table_S1-Unnamed_37
Genes (10): ABCB1, ABCG2, ADH1A, GUK1, MAPDA, NT5C2, PCK1, SLC22A1, SLC22A2, SLC22A3

Column: 41598_2024_56391_MOESM2_ESM.xlsx-Table_S1-Unnamed_38
Genes (5): ADH1A, GUK1, MAPDA, NT5C2, PCK1

Column: 41598_2024_56391_MOESM2_ESM.xlsx-Table_S1-Unnamed_39
Genes (8): AHCY, CBS, CTH, GNMT, HNMT, MAT1A, NNMT, SCLY

Column: 41598_2024_56391_MOESM2_ESM.xlsx-Table_S1-Unnamed_40
Genes (118): AHCY, AIMP1, AIMP2, CBS, CTH, DARS1, EEF1E1, EEFSEC, EPRS1, FAU, GNMT, GSR, HNMT, IARS1, INMT, KARS1, LARS1, MARS1, MAT1A, NNMT, PAPSS1, PAPSS2, PSTK, QARS1, RARS1, RPL10, RPL10A, RPL10L, RPL11, RPL12, RPL13, RPL13A, RPL14, RPL15, RPL17, RPL18, RPL18A, RPL19, RPL21, RPL22, RPL22L1, RPL23, RPL23A, RPL24, RPL26, RPL26L1, RPL27, RPL27A, RPL28, RPL29, RPL3, RPL30, RPL31, RPL32, RPL34, RPL35, RPL35A, RPL36, RPL36A, RPL36AL, RPL37, RPL37A, RPL38, RPL39, RPL39L, RPL3L, RPL4, RPL41, RPL5, RPL6, RPL7, RPL7A, RPL8, RPL9, RPLP0, RPLP1, RPLP2, RPS10, RPS11, RPS12, RPS13, RPS14, RPS15, RPS15A, RPS16, RPS17, RPS18, RPS19, RPS2, RPS20, RPS21, RPS23, RPS24, RPS25, RPS26, RPS27, RPS27A, RPS27L, RPS28, RPS29, RPS3, RPS3A, RPS4X, RPS4Y1, RPS4Y2, RPS5, RPS6, RPS7, RPS8, RPS9, RPSA, SARS1, SCLY, SECISBP2, SEPHS2, SEPSECS, TXNRD1, UBA52

Column: 41598_2024_56391_MOESM2_ESM.xlsx-Table_S1-Unnamed_41
Genes (90): ACE, ACE2, ACHE, AGT, ANPEP, AOPEP, ATP6AP2, BCHE, CDX2, CES1, CGA, CGB3, CGB5, CGB8, CLTRN, CMA1, CPA3, CPB1, CPB2, CPE, CRHR2, CTNNB1, CTSD, CTSG, CTSZ, DPP4, ENPEP, ERO1A, ERO1B, EXOC1, EXOC2, EXOC3, EXOC4, EXOC5, EXOC6, EXOC7, EXOC8, FFAR1, FFAR4, FSHB, GATA4, GCG, GH1, GHRL, GIP, GNAT3, GNB3, GNG13, GPR119, GRP, GZMH, IGF1, INHA, INHBA, INHBB, INHBC, INHBE, INS, ISL1, KIF5A, KIF5B, KIF5C, KLF4, LEP, LHB, MBOAT4, MME, MYO5A, MYRIP, PAX6, PCSK1, PCSK2, PLA2G7, POMC, RAB27A, REN, SEC11A, SEC11C, SLC30A5, SLC30A6, SLC30A7, SLC30A8, SPCS1, SPCS2, SPCS3, STX1A, TCF7L2, TSHB, UCN, VAMP2

Column: 41598_2024_56391_MOESM2_ESM.xlsx-Table_S1-Unnamed_42
Genes (14): ABCD4, AMN, CBLIF, CD320, CUBN, LMBRD1, MMAA, MMAB, MMACHC, MMADHC, MMUT, MTR, MTRR, TCN2

Column: 41598_2024_56391_MOESM2_ESM.xlsx-Table_S1-Unnamed_43
Genes (22): ABCD4, ACACA, AMN, BTD, CBLIF, CD320, CUBN, HLCS, LMBRD1, MCCC1, MCCC2, MMAA, MMAB, MMACHC, MMADHC, MMUT, MTR, MTRR, PC, PCCA, PCCB, TCN2

Column: 41598_2024_56391_MOESM2_ESM.xlsx-Table_S1-Unnamed_44
Genes (8): ACACA, BTD, HLCS, MCCC1, MCCC2, PC, PCCA, PCCB

Column: 41598_2024_56391_MOESM2_ESM.xlsx-Table_S1-Unnamed_45
Genes (59): AGMAT, AMD1, AZIN1, AZIN2, NQO1, OAZ1, OAZ2, OAZ3, ODC1, PAOX, PSMA1, PSMA2, PSMA3, PSMA4, PSMA5, PSMA6, PSMA7, PSMA8, PSMB1, PSMB10, PSMB11, PSMB2, PSMB3, PSMB4, PSMB5, PSMB6, PSMB7, PSMB8, PSMB9, PSMC1, PSMC2, PSMC3, PSMC4, PSMC5, PSMC6, PSMD1, PSMD10, PSMD11, PSMD12, PSMD13, PSMD14, PSMD2, PSMD3, PSMD4, PSMD5, PSMD6, PSMD7, PSMD8, PSMD9, PSME1, PSME2, PSME3, PSME4, PSMF1, SAT1, SEM1, SMOX, SMS, SRM

Column: 41598_2024_56391_MOESM2_ESM.xlsx-Table_S1-Unnamed_46
Genes (41): ACAN, AGRN, B3GALT6, B3GAT3, B4GALT1, B4GALT7, BCAN, BGN, CHST14, CHST3, CHST6, CHSY1, CSPG4, CSPG5, DCN, EXT1, EXT2, FMOD, GPC1, GPC2, GPC3, GPC4, GPC5, GPC6, HEXA, HEXB, HSPG2, KERA, LUM, NCAN, OGN, OMD, PAPSS2, PRELP, SDC1, SDC2, SDC3, SDC4, SLC26A2, ST3GAL3, VCAN

Column: 41598_2024_56391_MOESM2_ESM.xlsx-Table_S1-Unnamed_47
Genes (31): AGXT, AGXT2, ALDH4A1, AMT, BCKDHA, BCKDHB, DAO, DBT, DDO, DHTKD1, DLAT, DLD, DLST, GCSH, GLDC, GNMT, GOT2, GRHPR, HAO1, HOGA1, LIAS, LIPT1, LIPT2, NDUFAB1, OGDH, PDHA1, PDHA2, PDHB, PDHX, PRODH2, PXMP2

Column: 41598_2024_56391_MOESM2_ESM.xlsx-Table_S1-Unnamed_48
Genes (29): ABCD1, ACAA1, ACBD4, ACBD5, ACOT4, ACOT6, ACOT8, ACOX1, ACOX2, ACOX3, ACOXL, ALDH3A2, AMACR, CRAT, CROT, DECR2, ECI2, EHHADH, HACL1, HAO2, HSD17B4, MLYCD, NUDT19, NUDT7, PECR, PHYH, SCP2, SLC25A17, SLC27A2

Column: 41598_2024_56391_MOESM2_ESM.xlsx-Table_S1-Unnamed_49
Genes (118): ABCA1, ABCB4, ACADM, ACOX1, ACSL1, AGT, AHR, ALAS1, ANGPTL4, ANKRD1, APOA1, APOA2, APOA5, ARNT, ARNT2, BMAL1, CARM1, CCNC, CD36, CDK19, CDK8, CHD9, CLOCK, CPT1A, CPT2, CREBBP, CYP1A1, CYP4A11, CYP7A1, EP300, ESRRA, FABP1, FADS1, FAM120B, FDFT1, FHL2, G0S2, GLIPR1, GPS2, GRHL1, HDAC3, HELZ2, HMGCR, HMGCS1, HMGCS2, ME1, MED1, MED10, MED11, MED12, MED13, MED13L, MED14, MED15, MED16, MED17, MED18, MED19, MED20, MED21, MED22, MED23, MED24, MED25, MED26, MED27, MED28, MED29, MED30, MED31, MED4, MED6, MED7, MED8, MED9, MTF1, NCOA1, NCOA2, NCOA3, NCOA6, NCOR1, NCOR2, NFYA, NFYB, NFYC, NPAS2, NR1D1, NR1H2, NR1H3, NR1H4, NRF1, PEX11A, PLIN2, PPARA, PPARG, PPARGC1A, PPARGC1B, RGL1, RORA, RXRA, RXRB, SIN3A, SIN3B, SLC27A1, SMARCD3, SP1, SREBF1, SREBF2, SULT2A1, TBL1X, TBL1XR1, TGS1, THRAP3, TIAM2, TNFRSF21, TRIB3, TXNRD1, UGT1A9

Column: 41598_2024_56391_MOESM2_ESM.xlsx-Table_S1-Unnamed_50
Genes (33): CMAS, CTSA, GLB1, GNE, NANP, NANS, NEU1, NEU2, NEU3, NEU4, NPL, SLC17A5, SLC35A1, ST3GAL1, ST3GAL2, ST3GAL3, ST3GAL4, ST3GAL5, ST3GAL6, ST6GAL1, ST6GAL2, ST6GALNAC1, ST6GALNAC2, ST6GALNAC3, ST6GALNAC4, ST6GALNAC5, ST6GALNAC6, ST8SIA1, ST8SIA2, ST8SIA3, ST8SIA4, ST8SIA5, ST8SIA6

Column: 41598_2024_56391_MOESM2_ESM.xlsx-Table_S1-Unnamed_51
Genes (40): CASR, GABBR1, GABBR2, GPRC6A, GRM1, GRM2, GRM3, GRM4, GRM5, GRM6, GRM7, GRM8, TAS1R1, TAS1R2, TAS1R3, TAS2R1, TAS2R10, TAS2R13, TAS2R14, TAS2R16, TAS2R19, TAS2R20, TAS2R3, TAS2R30, TAS2R31, TAS2R38, TAS2R39, TAS2R4, TAS2R40, TAS2R41, TAS2R42, TAS2R43, TAS2R45, TAS2R46, TAS2R5, TAS2R50, TAS2R60, TAS2R7, TAS2R8, TAS2R9

Column: 41598_2024_56391_MOESM2_ESM.xlsx-Table_S1-Unnamed_52
Genes (89): ACER1, ACER2, ACER3, ALDH3A2, ALDH3B1, ALDH3B2, ARSA, ARSB, ARSD, ARSF, ARSG, ARSH, ARSI, ARSJ, ARSK, ARSL, ASAH1, ASAH2, B3GALNT1, B4GALNT1, CERK, CERS1, CERS2, CERS3, CERS4, CERS5, CERS6, CERT1, CPTP, CSNK1G2, CTSA, DEGS1, DEGS2, ENPP7, ESYT1, ESYT2, ESYT3, FA2H, GALC, GBA1, GBA2, GLA, GLB1, GLB1L, GLTP, GM2A, HEXA, HEXB, KDSR, NEU1, NEU2, NEU3, NEU4, ORMDL1, ORMDL2, ORMDL3, OSBP, PLPP1, PLPP2, PLPP3, PPM1L, PRKD1, PRKD2, PRKD3, PSAP, SAMD8, SGMS1, SGMS2, SGPL1, SGPP1, SGPP2, SMPD1, SMPD2, SMPD3, SMPD4, SPHK1, SPHK2, SPTLC1, SPTLC2, SPTLC3, SPTSSA, SPTSSB, STS, SUMF1, SUMF2, UGCG, UGT8, VAPA, VAPB

Column: 41598_2024_56391_MOESM2_ESM.xlsx-Table_S1-Unnamed_53
Genes (737): AACS, ABCA1, ABCB11, ABCB4, ABCC1, ABCC3, ABCD1, ABHD3, ABHD4, ABHD5, ACAA1, ACAA2, ACACA, ACACB, ACAD10, ACAD11, ACADL, ACADM, ACADS, ACADVL, ACAT1, ACAT2, ACBD4, ACBD5, ACBD6, ACBD7, ACER1, ACER2, ACER3, ACHE, ACLY, ACOT1, ACOT11, ACOT12, ACOT13, ACOT2, ACOT4, ACOT6, ACOT7, ACOT8, ACOT9, ACOX1, ACOX2, ACOX3, ACOXL, ACP6, ACSBG1, ACSBG2, ACSF2, ACSF3, ACSL1, ACSL3, ACSL4, ACSL5, ACSL6, ACSM3, ACSM6, ACSS3, AGK, AGMO, AGPAT1, AGPAT2, AGPAT3, AGPAT4, AGPAT5, AGPS, AGT, AHR, AKR1B1, AKR1B15, AKR1C1, AKR1C2, AKR1C3, AKR1C4, AKR1D1, ALAS1, ALB, ALDH3A2, ALDH3B1, ALDH3B2, ALOX12, ALOX12B, ALOX15, ALOX15B, ALOX5, ALOX5AP, ALOXE3, ALPI, AMACR, ANGPTL4, ANKRD1, APOA1, APOA2, APOA5, ARF1, ARF3, ARNT, ARNT2, ARSA, ARSB, ARSD, ARSF, ARSG, ARSH, ARSI, ARSJ, ARSK, ARSL, ARV1, ASAH1, ASAH2, AWAT1, AWAT2, B3GALNT1, B4GALNT1, BAAT, BCHE, BDH1, BDH2, BMAL1, BMX, CARM1, CAV1, CBR1, CBR4, CCNC, CD36, CDIPT, CDK19, CDK8, CDS1, CDS2, CEPT1, CERK, CERS1, CERS2, CERS3, CERS4, CERS5, CERS6, CERT1, CGA, CH25H, CHAT, CHD9, CHKA, CHKB, CHPT1, CIDEA, CIDEC, CLOCK, CPNE1, CPNE3, CPNE6, CPNE7, CPT1A, CPT1B, CPT2, CPTP, CRAT, CREBBP, CRLS1, CROT, CSNK1G2, CSNK2A1, CSNK2A2, CSNK2B, CTSA, CUBN, CYP11A1, CYP11B1, CYP11B2, CYP17A1, CYP19A1, CYP1A1, CYP1A2, CYP1B1, CYP21A2, CYP24A1, CYP27A1, CYP27B1, CYP2C19, CYP2C8, CYP2C9, CYP2D6, CYP2E1, CYP2J2, CYP2R1, CYP2U1, CYP39A1, CYP3A4, CYP46A1, CYP4A11, CYP4A22, CYP4B1, CYP4F11, CYP4F2, CYP4F22, CYP4F3, CYP4F8, CYP51A1, CYP7A1, CYP7B1, CYP8B1, DBI, DDHD1, DDHD2, DECR1, DECR2, DEGS1, DEGS2, DGAT1, DGAT2, DGAT2L6, DHCR24, DHCR7, DHRS7B, DPEP1, DPEP2, DPEP3, EBP, ECHS1, ECI1, ECI2, EHHADH, ELOVL1, ELOVL2, ELOVL3, ELOVL4, ELOVL5, ELOVL6, ELOVL7, ENPP6, ENPP7, EP300, EPHX2, ESRRA, ESYT1, ESYT2, ESYT3, ETNK1, ETNK2, ETNPPL, FA2H, FAAH, FAAH2, FABP1, FABP12, FABP2, FABP3, FABP4, FABP5, FABP6, FABP7, FABP9, FADS1, FADS2, FAM120B, FAR1, FAR2, FASN, FDFT1, FDPS, FDX1, FDX2, FDXR, FHL2, FIG4, FITM1, FITM2, G0S2, GALC, GBA1, GBA2, GC, GDE1, GDPD1, GDPD3, GDPD5, GGPS1, GGT1, GGT5, GK, GK2, GK3, GLA, GLB1, GLB1L, GLIPR1, GLTP, GM2A, GNPAT, GPAM, GPAT2, GPAT3, GPAT4, GPCPD1, GPD1, GPD1L, GPD2, GPS2, GPX1, GPX2, GPX4, GRHL1, GSTM4, HACD1, HACD2, HACD3, HACD4, HACL1, HADH, HADHA, HADHB, HAO2, HDAC3, HELZ2, HEXA, HEXB, HILPDA, HMGCL, HMGCLL1, HMGCR, HMGCS1, HMGCS2, HPGD, HPGDS, HSD11B1, HSD11B2, HSD17B1, HSD17B11, HSD17B12, HSD17B13, HSD17B14, HSD17B2, HSD17B3, HSD17B4, HSD17B7, HSD17B8, HSD3B1, HSD3B2, HSD3B7, HTD2, IDI1, IDI2, INPP4A, INPP4B, INPP5D, INPP5E, INPP5F, INPP5J, INPP5K, INPPL1, INSIG1, INSIG2, KDSR, KPNB1, LBR, LCLAT1, LGMN, LHB, LIPE, LIPH, LIPI, LPCAT1, LPCAT2, LPCAT3, LPCAT4, LPGAT1, LPIN1, LPIN2, LPIN3, LRP2, LSS, LTA4H, LTC4S, MAPKAPK2, MBOAT1, MBOAT2, MBOAT7, MBTPS1, MBTPS2, MCAT, MCEE, ME1, MECR, MED1, MED10, MED11, MED12, MED13, MED13L, MED14, MED15, MED16, MED17, MED18, MED19, MED20, MED21, MED22, MED23, MED24, MED25, MED26, MED27, MED28, MED29, MED30, MED31, MED4, MED6, MED7, MED8, MED9, MFSD2A, MGLL, MID1IP1, MIGA1, MIGA2, MLYCD, MMAA, MMUT, MOGAT1, MOGAT2, MOGAT3, MORC2, MSMO1, MTF1, MTM1, MTMR1, MTMR10, MTMR12, MTMR14, MTMR2, MTMR3, MTMR4, MTMR6, MTMR7, MTMR8, MTMR9, MVD, MVK, NCOA1, NCOA2, NCOA3, NCOA6, NCOR1, NCOR2, NDUFAB1, NEU1, NEU2, NEU3, NEU4, NFYA, NFYB, NFYC, NPAS2, NR1D1, NR1H2, NR1H3, NR1H4, NRF1, NSDHL, NUDT19, NUDT7, OCRL, OLAH, ORMDL1, ORMDL2, ORMDL3, OSBP, OSBPL10, OSBPL1A, OSBPL2, OSBPL3, OSBPL5, OSBPL6, OSBPL7, OSBPL8, OSBPL9, OXCT1, OXCT2, PCCA, PCCB, PCTP, PCYT1A, PCYT1B, PCYT2, PECR, PEMT, PEX11A, PGS1, PHOSPHO1, PHYH, PI4K2A, PI4K2B, PI4KA, PI4KB, PIAS4, PIK3C2A, PIK3C2B, PIK3C2G, PIK3C3, PIK3CA, PIK3CB, PIK3CD, PIK3CG, PIK3R1, PIK3R2, PIK3R3, PIK3R4, PIK3R5, PIK3R6, PIKFYVE, PIP4K2A, PIP4K2B, PIP4K2C, PIP4P1, PIP5K1A, PIP5K1B, PIP5K1C, PISD, PITPNB, PITPNM1, PITPNM2, PITPNM3, PLA1A, PLA2G10, PLA2G12A, PLA2G15, PLA2G1B, PLA2G2A, PLA2G2D, PLA2G2E, PLA2G2F, PLA2G3, PLA2G4A, PLA2G4B, PLA2G4C, PLA2G4D, PLA2G4E, PLA2G4F, PLA2G5, PLA2G6, PLA2R1, PLAAT1, PLAAT2, PLAAT3, PLAAT4, PLAAT5, PLB1, PLBD1, PLD1, PLD2, PLD3, PLD4, PLD6, PLEKHA1, PLEKHA2, PLEKHA3, PLEKHA4, PLEKHA5, PLEKHA6, PLEKHA8, PLIN1, PLIN2, PLIN3, PLPP1, PLPP2, PLPP3, PLPP6, PMVK, PNPLA2, PNPLA3, PNPLA4, PNPLA5, PNPLA6, PNPLA7, PNPLA8, POMC, PON1, PON2, PON3, PPARA, PPARD, PPARG, PPARGC1A, PPARGC1B, PPM1L, PPP1CA, PPP1CB, PPP1CC, PPT1, PPT2, PRKAA2, PRKAB2, PRKACA, PRKACB, PRKACG, PRKAG2, PRKD1, PRKD2, PRKD3, PRXL2B, PSAP, PTDSS1, PTDSS2, PTEN, PTGDS, PTGES, PTGES2, PTGES3, PTGIS, PTGR1, PTGR2, PTGS1, PTGS2, PTPMT1, PTPN13, RAB14, RAB4A, RAB5A, RAN, RGL1, RORA, RUFY1, RXRA, RXRB, SACM1L, SAMD8, SAR1B, SBF1, SBF2, SC5D, SCAP, SCD, SCD5, SCP2, SEC23A, SEC24A, SEC24B, SEC24C, SEC24D, SELENOI, SERPINA6, SGMS1, SGMS2, SGPL1, SGPP1, SGPP2, SIN3A, SIN3B, SLC10A1, SLC10A2, SLC22A5, SLC25A1, SLC25A17, SLC25A20, SLC27A1, SLC27A2, SLC27A3, SLC27A5, SLC44A1, SLC44A2, SLC44A3, SLC44A4, SLC44A5, SLCO1A2, SLCO1B1, SLCO1B3, SMARCD3, SMPD1, SMPD2, SMPD3, SMPD4, SP1, SPHK1, SPHK2, SPTLC1, SPTLC2, SPTLC3, SPTSSA, SPTSSB, SQLE, SRD5A1, SRD5A2, SRD5A3, SREBF1, SREBF2, STAR, STARD10, STARD3, STARD3NL, STARD4, STARD5, STARD6, STARD7, STS, SULT2A1, SUMF1, SUMF2, SUMO2, SYNJ1, SYNJ2, TBL1X, TBL1XR1, TBXAS1, TECR, TECRL, TGS1, THEM4, THEM5, THRAP3, THRSP, TIAM2, TIPE1, TIPE2, TIPE3, TM7SF2, TMEM86B, TNFAIP8, TNFRSF21, TPTE, TPTE2, TRIB3, TSPO, TSPOAP1, TXNRD1, UBE2I, UGCG, UGT1A9, UGT8, VAC14, VAPA, VAPB, VDR
